Paper: PMC13589499
Source: Rummagene, which extracts columns of genes from supplementary tables. Genes are given as human symbols even where the study used another organism, and not in the table's order.

Column: mmc1.pdf-10-Plasma_Cytokines_Chemokines; mmc2.pdf-50-Plasma_Cytokines_Chemokines
Genes (39): CXCL9 IL1B TNFSF12 CCL13 CCL11 TNF IL7 IL33 VEGFA MMP1 OSM CXCL11 IL15 HGF EGF IL13 TGFA CXCL10 CXCL12 TNFSF10 IL6 CXCL8 MMP12 IL17C CCL19 LTA CSF1 IL17A OLR1 CSF2 CCL2 CCL3 TSLP IL18 CCL4 CSF3 IL17F CCL8 FLT3LG
